Paper: PMC13739472
Gene lists read by software from the paper's tables and supplementary files (Rummagene). Names were converted to human gene symbols, whatever the organism studied; row order is not kept.

Column: v1.xml-TABLE_1-Gene_symbol
Genes (13): CORIN, DOK5, EPHA5, HOXB3, KCNMB1, L1CAM, MT1F, MX1, MYH11, NRN1, OLFM2, SFRP1, WFDC1

Column: Table4.docx-0-Table_S4_The_list_of_top_target_genes_of_hsa-miR-146a-5p_and_has_miR-146b-5p_2; Table4.docx-0-Table_S4_The_list_of_top_target_genes_of_hsa-miR-146a-5p_and_has_miR-146b-5p_7
Genes (29): APPL1, BCORL1, BRK1, C9orf72, CARD10, DDHD1, EIF4G2, GDAP1L1, GRIA3, IRAK1, MRS2, NOVA1, NUMB, PLSCR4, PPP1R11, SEC23IP, SIAH2, SLC10A3, SORT1, SRSF6, TDRKH, TRAF6, UPP2, USP32, WWC2, ZNF354B, ZNF540, ZNF649, ZNF652

Column: Table5.xlsx-TargetScanHuman_8_0-Target_gene
Genes (279): AAK1, ABL2, ACER3, ACKR2, ACYP2, ADAM19, AFAP1L2, AMN, APPL1, ARLN, ARMC8, ARMH3, ATG7, ATP5MF-PTCD1, BAG1, BCORL1, BEND4, BMPR1A, BNC1, BRD4, BTG2, C17orf75, C17orf78, CALHM5, CAMSAP1, CARD10, CASK, CCDC6, CCNJ, CD3D, CD80, CDC14A, CDKN2AIP, CDON, CDS1, CELF1, CELF2, CELF3, CLCN6, CNTFR, COG8, CRB3, CRNKL1, DCAF12, DDHD1, DDX49, DENND2B, DGKG, DLGAP2, DNAJB14, DNAJC14, DNAL1, DNPEP, DUSP16, DYNLL2, EDNRB, EHF, EIF4G2, EIF5A2, ERBB4, ERI2, ERLEC1, ESYT2, FAM169A, FBXO28, FBXW2, FLOT2, FMO2, FRYL, FZD1, GABPA, GALNT10, GATA6, GATD3, GDNF, GGA2, GINM1, GLYATL3, GMPS, GNL1, GOSR1, GPBP1, GPR75, GRID1, GRK5, GRSF1, HAPSTR1, HEYL, HIC2, HIPK3, HNRNPD, HSPA4L, IGF2R, IGSF1, IKZF3, IMPA2, IRAK1, IST1, JAZF1, KBTBD4, KCMF1, KCND3, KCNK10, KCTD15, KDM2B, KIF24, KIF26B, KLF7, KMT2D, KPNA6, LAYN, LCOR, LCP2, LFNG, LIN28A, LRP2, LRRC15, LRRC8B, LSM11, LTB, MAN1C1, MAPT, MARCHF6, MARK1, MED1, MFHAS1, MIMS1, MMP16, MOSMO, MTDH, MYBL1, MYLK3, MYO5A, MYO6, MYT1, NAIF1, NEMP1, NF2, NFATC2, NOVA1, NPAS4, NRAS, NRP2, NSD1, NUCKS1, NUDT17, NUMB, OSTN, PBX2, PDE7A, PDF, PDHB, PDZD8, PER1, PGK1, PHOX2B, PIK3CB, PIP5K1B, PM20D2, PNKP, POLH, POLR3H, POU3F2, PPP1R11, PPP1R3B, PRCP, PRELID2, PRKAA2, PRX, PSMA4, PTCD1, PTGFRN, PTPRA, QKI, RABGAP1, RARB, RCAN1, RCSD1, REL, RFTN2, RFX7, RIMS2, RIPOR2, RNASEL, RNF32, RNF4, ROBO1, RPA3, RPAP2, RPS15, RRAGD, RUFY1, RUNX1T1, SACK1F, SAMD8, SBSPON, SCN1A, SCN3B, SEC23IP, SEMA3G, SETD9, SGIP1, SH3GL2, SIAH2, SLC10A3, SLC19A3, SLC2A14, SLC2A3, SLC39A1, SLC66A2, SLCO3A1, SLITRK3, SMAD4, SMARCA5, SMTNL2, SNX22, SORT1, SOX5, SP8, SPI1, SPRY3, SRRD, SRRM4, SRSF12, STAU2, STC1, STK40, STRBP, STRN, STXBP6, SYT1, SYT13, TAF9B, TANC2, TASOR, TBC1D20, TCF21, TDRKH, TLCD2, TLCD5, TM9SF2, TMEM120B, TMEM200C, TMEM216, TMEM33, TNIK, TRAF6, TTL, UBA6, UBE2W, UNC5D, USP3, USP44, USP47, VASN, VAT1, VPS52, VTI1B, WASF2, WASF3, WDR12, WWC2, XIAP, XKR4, ZBTB2, ZBTB26, ZBTB8B, ZC3H6, ZDHHC13, ZFYVE1, ZNF148, ZNF367, ZNF37A, ZNF512B, ZNF532, ZNF652, ZNRF2, ZNRF3, ZSCAN29
